Paper: PMC8702849
Source: Rummagene, which extracts columns of genes from supplementary tables. Genes are given as human symbols even where the study used another organism, and not in the table's order.

Column: fphar-12-773909.nxml--Name
Caption: The regulator of PDAC is involved in multiple molecules (**Table 1**)  Main regulators of ferroptosis in PDACNCOA4SQSTM1STING1ALOX5CTSBACACAFASNPDHAMPKSREBP1SLC7A11GOT1SLC40A1FerritinATF4HSPA5GPX4PDK4BCAT2MTORNFE2L2MGST1PIRPOLGTFAMNUPR1LCN2ESCRT-III
Genes (25): CTSB, FASN, SQSTM1, PIR, SLC7A11, HSPA5, TFAM, BCAT2, ALOX5, SLC40A1, SREBF1, NFE2L2, ACACA, GPX4, MGST1, STING1, LCN2, MTOR, POLG, PDP1, PDK4, NUPR1, NCOA4, GOT1, ATF4
